Gene lists read by software from the paper's tables and supplementary files (Rummagene). Names were converted to human gene symbols, whatever the organism studied; row order is not kept.

Genes (14): WNT5A FRZB CCND1 CCND2 CTNNB1 WNT2B WNT1 SFRP1 SOX17 FZD7 PITX2 WNT2 APC CCND3
Column: 1471-2407-13-313-S1.xls-Table_S1-Unnamed_1
Caption: cDNAs were synthesized from **1**  Additional file 1: Table S1Comparison of Methylation and gene expression. Table S2. Wnt pathway gene list. Table S3. Average Ct. Table S4. Average Delta(Ct). Table S5. 2^(-Avg.(Delta(Ct)). Table S6. Fold Change. Table S7. p-value. Table S8. Fold-Regulation. Table S9. Expression of SOX2 and DNMT3B by tumor histology  Click here for file

Genes (84): FBXW4 PYGO1 PORCN FRZB JUN WNT7A FZD3 FBXW2 CCND3 WNT8A LRP6 SENP2 CSNK1D PPP2CA LRP5 BCL9 WNT2 DAAM1 GSK3A WNT5B AXIN1 APC CCN4 DIXDC1 PPP2R1A CTNNB1 DKK1 DVL2 FZD1 CTBP2 FZD5 WNT11 WNT4 SOX17 RHOU PITX2 CTBP1 NLK SFRP4 FOSL1 CTNNBIP1 WNT3 NKD1 GSK3B CXXC4 NHERF1 WNT2B KREMEN1 CCND1 MYC WNT16 FZD8 FZD7 TLE2 TLE5 BTRC TCF7L1 WNT9A FRAT1 DVL1 WNT3A FZD6 WNT5A TBXT TCF7 CSNK1G1 FSHB TLE1 CSNK2A1 WNT1 CCND2 LEF1 FOXN1 FZD4 WNT10A EP300 FGF4 SFRP1 FBXW11 WNT6 WIF1 WNT7B CSNK1A1 FZD2
Column: 1471-2407-13-313-S1.xls-Table_S2-Unnamed_3; 1471-2407-13-313-S1.xls-Table_S3-Unnamed_1; 1471-2407-13-313-S1.xls-Table_S4-Unnamed_1; 1471-2407-13-313-S1.xls-Table_S5-Unnamed_1; 1471-2407-13-313-S1.xls-Table_S6-Unnamed_1; and 2 more

Paper: PMC3701494
